Source: Rummagene, which extracts columns of genes from supplementary tables. Genes are given as human symbols even where the study used another organism, and not in the table's order.

Genes (145): COL11A2, ATXN1, DCP2, JAK1, CLCN3, KDM4A, RASSF8, ZNF680, PRKCE, MYO6, LRCH1, MAP4, SLC38A1, MKX, TLCD5, CHST10, ADCY1, SLC38A2, MAF, IL6R, TGFBR2, ANKRD50, TRERF1, SH3BGR, MSL2, TXNRD1, ZNF254, ADNP, CPEB4, ZNF253, CARD8, ATXN7L3, CNOT2, FBXO11, ZNRF2, CSNK1G1, EIF4E3, GLYR1, STK4, TBC1D15, TNKS2, TGIF1, RUFY2, CEP85L, MADD, TET2, NEDD4, JMJD1C, PRDM1, ATP11B, NCOA1, TUSC2, LRIG1, GPBP1, TRAPPC6B, TMEM101, RAD17, MDM4, TXNDC15, MIA2, MEF2A, RSBN1, TMEM131L, SERINC1, ARHGAP5, GOLPH3L, CSRNP2, MTF1, MFSD8, BBX, CDC40, APPBP2, PNRC2, UVRAG, ZIC4, LAMP1, LPGAT1, ZDBF2, NEU1, HS6ST3, SYS1, NEMP1, ELOVL2, WBP1, ERBB4, RETREG2, ORMDL1, RBL2, SH2B3, PAX9, SPTSSB, FAM107B, FUT4, WDR37, CTNNBIP1, FAM234B, PBRM1, EPS15, HOOK2, EOGT, POM121C, KLHL5, ZNF506, SETD1B, MAP4K4, PCDHA3, SRGAP1, THAP12, VRK3, MAP3K9, SMN2, CLASP2, STX12, HIVEP2, SESN2, OSBPL8, ZNF765, PGR, GSK3B, ATXN7, TMEM120B, PNRC1, USP30, TAOK1, RAPGEF2, ELOA, CIPC, MARCKSL1, TET3, ZNF287, TMEM150C, DIP2C, WBP2, ATRN, DLX1, FZD7, TENT5C, N4BP1, MCFD2, CPEB2, FUT9, ZNF793, TMEM170B, CCNG1, ELF2
Column: supp_gkt245_nar-00180-x-2013-File012.xlsx-Table_S4-Intersection_of_targetscan_gene_list_and_down-regulated_genes_in_MCF-7_over-expressing_miR-23b
Caption: Supplementary Data

Genes (289): SSH2, PIP4K2B, IPO8, TENM1, IL11, BICD2, KLHL15, CRLF3, TMEM109, SPRY2, PDXDC1, MAT2A, KPNA3, DUSP5, ELF4, EGLN2, GPSM1, TMEM135, KHSRP, CAPRIN1, CSNK2A1, MARCKS, HELZ, FANCI, HMGB2, ZBTB18, IPPK, PALS1, FUNDC2, DDAH1, FMR1, WTAP, QSER1, FKBP5, ZNF100, ANKRD17, SLC5A3, MITF, MEIS2, NFIB, VGLL3, ZNF761, MTM1, SLC1A1, IRF1, PRDM10, NDC1, ZFHX4, CCNT2, NUP50, ZNF81, COL4A1, NDST1, C3orf52, TRPC3, TPM3, SPOCK1, WDR33, USP24, SEC24A, YOD1, PNMA2, SMN1, NUAK1, APOLD1, PHF19, SIK2, TGFB2, RAB35, DYRK2, KDM6A, ITGB8, NKX3-2, TRRAP, CHST7, MAP7D1, EPN2, MAP3K3, AFF3, UBE2D3, UTP23, QKI, GPR155, ZHX1, CTSC, NRK, DTL, NUDT21, GREM2, ENAH, JAZF1, BCLAF1, WWC2, MEF2C, MYCT1, ZNF91, NRGN, LASP1, GDAP2, ZNF676, RAD51AP1, MYCBP, NAA50, IRS2, CELF2, AKAP12, MTHFS, NDUFA3, TBC1D12, C8orf58, PLPBP, SLC22A23, OBI1, SIX2, RBM25, CDC23, XTBD1, ARPP19, SLC12A2, PTPN14, PLAU, EXOC5, CRISPLD1, EPN1, CCM2, SMAD5, SMS, SEH1L, LSAMP, ZYG11B, PIK3C2A, SLC6A14, TXLNG, JCAD, PDE4B, HNRNPU, ZBTB34, SNX5, THAP2, YIPF6, SEC14L1, RCOR1, NUCKS1, KBTBD8, CCSAP, MEIS1, DDX5, WNK3, ARID3B, ICMT, CS, AMMECR1, ADGRL2, CPOX, MBOAT7, RCHY1, BRWD1, WNK1, GLS, AEBP2, NEGR1, NRXN3, RAP1A, TNPO1, CPM, ARSB, C18orf54, MAGOHB, NFIA, STARD3NL, ALG6, VCP, SLC16A2, RAD23B, ERBIN, TASOR, SIX1, NDFIP2, CBX5, MCM3AP, TNRC6A, PLCXD3, FLNB, SYNJ1, SET, SLC4A4, ARNT2, SGK1, CEP20, ASXL1, UBA6, RUNX1, FBN1, TOP2A, TJP2, ZC4H2, FAS, ISCA2, GJA1, CCND1, DAPK1, ZNF286A, MPP2, TJP1, ARL6IP1, SRPK1, MAK16, NLK, FAM199X, XIAP, PNMA8A, NIPSNAP2, PRRG1, PPIF, SOWAHC, LYPLA1, TMEM64, ZNF655, NACC1, CDS2, CMIP, HNRNPA2B1, DHX15, HAS2, ADAMTS6, ATP11C, CEMIP2, SMC5, ZNF626, SAFB, LPAR1, CASK, TPST1, PBX1, DOCK7, DEPDC1, BORA, SLC71A1, DHRS11, ZNF280C, UACA, SNRPC, NAA15, YWHAG, B3GNT5, PRRC2B, EML4, ABL2, ZNRF3, MDFIC, PKNOX1, REEP1, ST7L, TANC2, CDK17, MAST4, RBM12B, RBM12, DLD, WASF2, ASAP1, TRIOBP, MAML1, AMER1, TSPYL4, NAP1L5, NCBP1, PGRMC2, SOCS6, SHROOM2, ARHGEF6, SLC39A10, ALDH1A2, CDC6, OTUB1, DNM3, SLC1A3, TAB3, S100PBP, CHST3, DCUN1D5, MAPRE1, NDRG4, KPNA4, PHACTR2, RAP1B, RAI14, TEAD1, ADAM19
Column: supp_gkt245_nar-00180-x-2013-File012.xlsx-Table_S4-Intersection_of_targetscan_list_and_up-regulated_in_MDA-MB-231_stably_transfected_with_sponge_for_miR-23b
Caption: Supplementary Data

Genes (7): ARHGEF6, ANXA2, TLN2, PIK3R3, PLAU, CFL2, LIMK2
Column: gkt245.pdf-5-ANXA2-23bmut

Paper: PMC3664824
